Paper: PMC12495833
Source: Rummagene, which extracts columns of genes from supplementary tables. Genes are given as human symbols even where the study used another organism, and not in the table's order.

Column: 13099_2025_Article_757.nxml-Table_1-Target
Genes (11): MSH6, GLI1, KRT7, YBX1, KLF13, FUT8, CREBBP, MAP2K4, CCL20, TLR4, ULK1
